Paper: PMC6390052
Source: Rummagene, which extracts columns of genes from supplementary tables. Genes are given as human symbols even where the study used another organism, and not in the table's order.

Column: mmr-19-03-1571.nxml--Gene
Caption: cells, 45 of the downregulated genes (Table II) and 26 of the upregulated genes (**Table III**)  Genes with upregulated expression of MG63/VCR relative to MG63 cellsTranscriptional regulatorsRBPMSHEY1TransportersBET1AKAP12MDR1Transmembrane receptorsF3TNFRSF19ROBO1EnzymesGNG11RNF182OTUB2EPHX4CA2OthersIGF2BP1KIAA1324LPTPRQFAM101BTNNT1COL1A2ESRP1RBM48KLHL13DSPNEFLAMIGO2AKAP9
Genes (10): DAPK1, SLIT2, ROBO1, COL1A2, FLRT3, IGF2BP1, TES, AKAP12, CA2, GAPDH
